Paper: PMC12753446
Gene lists read by software from the paper's tables and supplementary files (Rummagene). Names were converted to human gene symbols, whatever the organism studied; row order is not kept.

Column: Table1.xls-ARGs-X
Genes (1491): FGFR1 MCPH1 INSR ST3GAL6 STIM1 ST3GAL4 MPI SLC3A1 HAX1 ST6GALNAC2 DDIT3 LTBP4 SST MAN2A1 SSBP1 CXCR4 MYD88 DPYD CD44 CTSG EGLN1 TTR CAD ASRGL1 HSPA9 PTCH1 KIF5A GNE NAPB BACE1 EIF2AK2 DBH SNX14 GAD2 SEC22A DCTN6 TRAPPC6B EGF ALDH18A1 ESR2 JAK2 HRAS KEAP1 PMM1 HBB PLOD2 TUFM LEP PC SEC63 CD4 TUBA1C NPL RNF103 ADK CTSL COG2 PPP6C TRAPPC1 DCXR HK2 TSEN54 DYSF SEC22C DSG1 CLPX ACHE ALDH1L1 ACY1 DYNC1H1 GSTT1 SSR4 GGT1 GSN SLC39A4 PDHB XYLT1 ALPP ADCY10 PI4KA NAT2 AKR1B1 HIF1AN C5AR1 CAV3 SPTBN4 PIGM PAICS HSPA8 GADL1 DCTN1 SHBG SUOX IGFBP3 CLN3 TUBB2B CTSZ DPAGT1 SECISBP2 NAAA TMED9 NOTCH2 ST6GAL2 SEC24A SLC26A2 FH MANBA TUBB2A ST6GAL1 GCDH PIGV EXT1 PIK3CG SLC19A1 DCTN2 F8 AGK ST3GAL1 GJA1 CSF1R GFER VPS13B PIP5K1C SERPINC1 POLD1 LCAT PLP1 GFPT2 GP1BA PSMC1 B4GALT5 NTAN1 SDHA GALE CHAT ADH5 TUBA1B GLRA1 ACSM2B PPP6R3 CUL4B CTLA4 PON1 PRL ABCG8 SYP SERPINA7 UBB B4GALT1 MFF ST8SIA3 PSEN2 APP ACSL4 DHODH VMA21 CKB LOX GMPPA TUBB3 PLA2G4A ALG1 ATP4A MIA3 CALR RPN2 GRIN2A ACE2 SERPINA12 MC3R GRIN2B POR CTSF PLA2G7 EGFR CETP MGAT2 ST8SIA5 NAMPT MAPK3 ABCC5 NGLY1 GH1 ABCA7 FADS2 CD38 SLC27A4 MAN1A1 UGT1A8 MAN1B1 LRP4 F3 AHSG NCOR1 ABCA1 MGAT3 SLC38A5 GFPT1 ANPEP B3GALNT2 ARFGAP1 FUS CHSY1 VMA22 FCGR3A DCK SCO2 ACLY COA7 POLA1 NFKBIA HJV SCN5A CACNA1C SHMT1 NUDT14 CLN5 PNPLA8 MEN1 LONP1 SEC23IP NAPA BCAP31 MANEA ALG5 CREB1 CLN6 UQCRQ ST3GAL2 GBA1 CA2 FGFR4 FASN ATP1A1 LACTB ASS1 OXA1L ALPL MRPS34 GAA HTT PLCG1 POGLUT1 SLC25A22 DERL3 SLC1A4 ATP2A2 GPLD1 WDR45 SEC23B TUBB CGA COQ8B DOCK7 EPO GBF1 BRD4 DYNC1I1 GRIN2D FUT8 RAB1B SLC1A2 GRIA1 MTHFD1L UROD G6PD POLR3A ALG3 PYGM TUBAL3 IGF2 MTR GAD1 FSHR KCNJ1 MPV17 XRCC1 EDEM3 DGKD STX16 SLC9A1 CALM2 SOD1 DYNC1LI1 RFT1 ABCG2 OPA1 GNPTAB MPDU1 PYGL SETX HLA-DRB1 DYNLL1 MGAT1 UGCG F7 IDH3B PRNP CNIH3 DSE NAXD ALG2 ZMPSTE24 CLCN2 SLC2A1 ESR1 MLEC ATP6AP2 SERPINF2 MAPK8 AMFR PLTP CAPZB PGAP1 PRKAR1A NUP107 FGFR3 TNFRSF11B KAT6B M6PR ASPNAT SLC22A5 FGF7 CAPN3 ARF1 NPPA ATP5F1A ASL SRC PLA2G2A GFAP TRAPPC10 B4GALNT2 TMED3 MCFD2 TF ANO10 APOB SEC23A PDX1 RARS2 APEX1 CP BCHE GORAB TPI1 SLC5A5 PARP1 TFAP2A SLC35D1 TRAPPC9 AMT PEX5 POMC PTGS2 SPTAN1 DYNC1I2 AKT1 ASPA ABCC2 LHCGR ATP5F1B OSBP TFRC NDUFA10 HSPD1 SAT1 DHPS FAH ADAMTS13 NDUFA6 LTA MAN2A2 COX10 CXCL8 CNR1 TLR4 CRPPA NT5C2 ELANE IGF2R IKBKG ST6GALNAC3 DSP TSHB NAGS TGFA MPL UBXN1 ARFGAP3 CERT1 USP7 GARS1 RXYLT1 SIRT1 ITGB3 UGT2B17 ATP1A3 RYR1 APOE HTR1A HADHB IL2 RRM1 SI ATP5PO COG8 PM20D1 EMD ARFGAP2 IL17A F2 GM2A STAT3 TIMM50 CDKN2A PTEN PLK1 SLC16A1 IMPDH1 UGGT2 CHST10 PIGN CS LYST NARS1 DCTN3 SPP1 GSTM1 CSNK1D LHB TREX1 CACNA2D1 RNF139 ST3GAL5 TYRP1 PTPN1 ABCB7 UGT1A9 COQ5 GNB5 STX17 TMEM115 KRAS ERCC1 PGM2L1 DAD1 MBTPS1 MB FAS MINPP1 GCSH PDIA3 PRKCSH SMN1 ARF4 CTH NR0B1 DPM3 TAFAZZIN KCNQ2 PPAT CTSB FGG MAPK14 SNCA RAPSN UQCRC2 PRDX2 UGT1A10 PNKD SLC2A2 SLC46A1 CLTRN ALDOB APOA2 ATP1A2 MTHFR GALNT3 THBD CDKN3 GLUD1 UGT2B15 COXFA4 AGXT TSHR SLC25A21 LMAN1L NPC2 RAB1A PGM2 CKMT2 ABCA3 NAGK IL6 CCK RPS6KB1 NDUFA9 TFG NT5C3A ADCY3 MTOR SLCO1B1 TPP1 TNF MT-CYB MARCHF6 HADHA ST6GALNAC1 APOD PNPLA3 GCM2 SLC11A1 EIF4E CFH TRAPPC2L TGFBR2 B4GALT2 LIPG IL1RN TCN2 RELA GLA TGFB1 BCKDK TIMMDC1 TUBB4B MARS1 COG5 TSC1 ST6GALNAC6 GRIA3 POLR3B FBP1 CST3 ASNSD1 TMED2 ALG14 SLC35A2 GABRA1 ENPP1 CBS GPC4 DOCK8 SLC6A19 TRAPPC2 PIGT MT-ND5 AREG SFTPD TARDBP SLC18A2 UGT1A4 KRT1 GJB2 ALG11 EP300 HSD17B10 HSPB1 TMED7 UGP2 GABRG2 ABCB11 PTPRC ACSL3 SLC6A20 HBA1 ATP6V0A2 ATAD3B PRPS1 DYRK1B CALM3 RAC1 RNF185 GALC NRAS DHRS4 ANKRD28 PFKM PDHA1 SERPINF1 SP1 PEX6 HFE HDC LDHB PIK3C3 PIGS ERCC2 ANK1 RNASEH2B P4HB UBE2J1 GSS PEPD LRP2 RAC2 GSTO1 HS6ST1 SEC24C VHL GNAS EXTL3 ZNF143 KCNQ1 TSC2 SLC25A13 MT-ND6 ASGR2 RPL10 INPP5K MTHFD1 STXBP1 B4GALT3 MT-ATP8 ITIH4 ACACA TUBA4A TECR PSPH NDUFS2 HYAL1 GALNS COL1A1 DERL1 PMM2 CYP21A2 HSPG2 PFAS TMED10 IL10 SLC17A5 SCD LDLR CRH VPS53 OSGEP TMEM126B CYP1A1 PIGP PRKCA MT-ND2 CEL PTGS1 GHRH PIGL MC2R UQCRC1 MPO SELE BCR OCRL TRIM37 ABCD3 SNAP25 MGAT4A COL7A1 CREB3L3 EBP PSAP PEX1 PNLIP CLU FOLR1 CHST6 NDUFS3 CTSA ALDH1A3 ARCN1 ALDOC CANX UGT1A5 NAGA ASPG B4GALNT1 SAMHD1 PIGH CKM EPOR CNIH1 SCARB1 GFUS MBP ACADM GNAI1 DHDDS PPARG ABCC1 LRP1 LPIN1 F9 PRKACA ST8SIA4 NEU2 MGAT4C MVK PTH MMP9 MAOA ACAN KCNJ11 NIT2 GNS SPTBN1 ABCB4 COPE YAP1 AGTR1 PAH ARNT GCK APOA4 GOSR1 F12 DYNLL2 LNPEP LMAN1 GAMT CSF1 AAAS ATP7A SEC24B SAR1B PGM3 PCSK1 CMAS TRAPPC11 GLS2 AVPR2 MYH7 CPT1A ADRB3 NAPG ATP5MK YWHAE GSR CALCA ALG10B DOLPP1 LPL SEC13 SPTBN5 STK11 NARS2 RPTOR TUBA8 KCNJ8 NTRK2 KRTCAP2 NFKB1 C1GALT1C1 G6PC1 SARS2 ALG13 GPX4 ALOX5 KCNA1 SLC5A1 COPZ2 SCN9A HPGD MT-CO1 CSGALNACT1 F5 GBA2 STAR FPGT LRRK2 TKT SCNN1A ACBD5 GNPNAT1 GCKR BMP1 PIGO ST6GALNAC5 AK2 KCND3 HEXB DPM1 REN SRD5A3 ADPRH ERN1 NT5E CNIH2 COPG2 EDN1 TPMT GLS NDUFAF3 RPN1 TRAPPC3 SCN1A PPP1CA SIL1 GATA6 SEC24D MT-ND4 DERL2 FBN1 ASAH1 PLCB4 PROC B3GLCT COPA SUCLG2 CD40 KARS1 CD55 CD46 ACTR1A HUWE1 ARF5 TYMS C3 FUCA1 AMACR CHST8 MMAA SQSTM1 ALG10 RENBP PKHD1 CSNK2B LETM1 POMGNT2 NR3C2 YKT6 CBL SORT1 GUSB SPTA1 TARS2 RPS27A DHCR24 SLC38A7 COX20 ALOX15B THRB MCCC2 FOS PLOD1 SLC25A1 GJB1 SUCLG1 EPG5 CREBBP ARV1 DDHD1 HNRNPU IMPDH2 SLC6A3 TALDO1 COG3 AGPAT1 BGLAP ATP7B AQP2 ALG9 COQ8A GLP1R PPP2CA NOS3 UBA52 UGGT1 POMGNT1 UGT1A3 SLC25A11 YME1L1 FURIN HCN4 RFC1 ACTN2 PTS SLC16A10 NR5A1 FOLH1 STAT1 UMOD DNM2 PIK3C2A SLC39A8 VDAC1 SPTB CPS1 COG4 UGDH SLC5A6 SLC38A3 VLDLR GYPC SCAP DNAH8 EARS2 HP PGAP3 AR YY1 ICAM1 GLDC NUP188 FOXO3 STT3A SLC7A9 BRCA1 COPB1 MVD RPGR BRAF ITGB2 MFN2 PARS2 ADA TBL1XR1 GLB1 DTYMK AFP CSTB MT-CO2 FFAR4 LEPR SMPD1 OPRM1 PLA2G6 MBTPS2 GGCX MFSD2A SUCLA2 CYCS SPTBN2 B3GALT6 SLC25A3 TUBB4A TBC1D20 PANK2 SLC35A3 ABCG5 CRYAB AGPS MC4R SRD5A2 TRAPPC6A PCK2 SEC22B SLC7A7 GSTM3 LTC4S SLC26A4 CKMT1B UGT1A1 SLC20A2 TBC1D4 IGF1 CES1 GRB2 KCNH2 CPT2 ANK3 ATP6V1A MBOAT7 LFNG HSPA4 SHH XRCC4 ST6GALNAC4 VEGFA PIK3R1 ABCC3 VCAM1 APOC2 ACE IL1B FTH1 NUS1 KCNJ2 TUBA3D TLR2 FDFT1 ALAD UGT1A6 UAP1 CD40LG AGER NAA10 ERCC3 UGT2B7 TRIT1 SERPINA1 ALDH2 ALOX12 MAN2B2 ALDH1B1 PRDX1 TPO TUBB8 SYNJ1 CAMK2B GMPS ALOX15 GSK3B EPM2A FKRP MAP2K1 BET1L ALDH3A2 ARSA GMDS HPRT1 BCL2 STX5 SRR TRMT10C MTRR TNXB KDELR3 BSCL2 DOLK KNG1 EPAS1 HLA-B ACTR10 KIT PSEN1 TRAPPC4 SMAD3 PNKP NEU3 CD36 ENTPD1 SELP TUBB6 XPA CYP2C8 AGL GCLM TMEM165 JAG1 MT-ND1 CEBPB FCSK POMK HK1 DCTN5 MICOS13 GMPPB MAN2C1 NOTCH3 CHST3 SEC16A HAMP COG1 GDF15 LIPC SLC25A12 SPTLC1 NSF NFE2L2 IAPP SERAC1 HSP90B1 LTF NDUFB8 FKTN GATA3 SLC25A15 VPS13A LMNA AARS1 L1CAM CASP3 COG6 NR3C1 NR1H4 H3-3B DLD TUBA1A GNRH1 PAPSS2 SLC1A3 UMPS SMC1A AIFM1 TAT PRKAA2 EIF2AK3 ARSH CCL2 TPM1 PRF1 CYC1 CDC42 GFM1 SLC4A1 INS EXT2 TUBA3E PDE3B STUB1 MTHFD2 EOGT SLC30A10 HIF1A TGDS MAN1C1 MGAM LRP5 NPC1 MOGS APOA1 LBR CTBP1 DAG1 ALB SMC3 ATF4 CYP19A1 PLAT B2M TCF4 DARS2 NIPAL4 PPP6R1 MYH14 DLG4 PNP NAALAD2 GRIN1 ARF3 ADRA2A SLC35A1 TUSC3 CDK5 CYB5A MGAT4B MAF LPA GK ACSL1 SERPINA6 IDH2 CTSC GALT LCN2 APOM PPP2R1A GNB1 BPNT2 SLC26A3 ITPR1 KDELR2 NOTCH1 NANS SLC6A9 CLPB HBA2 COPG1 PDGFRB GOSR2 VCP ATP6AP1 MMAB PYCR1 HMOX1 PHGDH ARSB ACADSB SLC12A2 PIK3CA NDUFB10 GPI FADS1 POLG PDE4A MMP2 TYR OST4 DHFR ABCC9 GAPDH TIMP1 TP53 COPB2 ST8SIA2 UBIAD1 GOLGA2 DPP4 BGN G6PC3 PREB OGT SLC6A4 ABCC8 EDEM1 ATP6V1E1 DNM1 GLUL TRAPPC5 ARG1 SPHK1 POMT2 ITGA2B TXN HERC2 IDH1 LGMN RAD23B FPGS OAT RHEB ADSL SLC31A1 ASPH HEXA SLC19A2 ENGASE CACNA1A GPHN PRTN3 AFG3L2 NAT1 ATAD3A MAGT1 SDHB ECM1 RAF1 PIGW PARK7 ALDH9A1 NEU1 RECK HSD11B2 ANGPTL3 UBC LAMA2 MYC ODC1 HDAC1 CTSD CD59 SLC35C1 CAPZA2 STS ST8SIA1 ALG12 CALM1 SLC39A14 VMA12 NDUFS8 ALG8 FMO3 HNRNPK CGB3 THBS1 AMDHD2 AKR1A1 PDE5A PRKN F10 HLA-DQB1 GRIA2 RBPJ NPPB SLC25A10 B3GAT3 DYRK1A MSR1 MIA2 PCCA HNRNPA1 APRT GALNT2 TRIM32 HSPA5 FN1 B4GALT6 SFXN4 TXN2 GOT1 MMUT FUOM DGUOK HCFC1 PKM IRS1 BTD COG7 OS9 MTPAP GNAQ SLC38A1 CANT1 FUT3 TUBB1 CASR EIF2B3 NDUFA11 AIP PMPCA MAPT RBP4 NHLRC1 GPT AVP LARGE1 MAT1A PIGY DPM2 IFIH1 ST3GAL3 SLC38A4 SEC31B NDUFAF4 ABHD5 BRCA2 CAMK2A GRHPR SLC1A1 AGT FECH GANAB PNPLA6 ALG6 HSP90AA1 IDS SYVN1 AGTR2 HNF1A ATM AHR TUBA4B AQP1 FGFR2 SCN8A MAN1A2 NAGLU MME SREBF2 APOC3 TK2 SETD2 SLC37A4 CAPZA3 CYP2E1 GOLGB1 GSK3A DCTN4 NDUFA13 B4GAT1 DYNC1LI2 AGA MGAT5 TUBA3C DMXL2 PGM1 NDUFA8 B4GALT7 APOA5 ASNS CYP1B1 ASGR1 SERPINE1 TG DARS1 FAM3D ANK2 LRPPRC CAT MSTO1 NDUFS1 AHCY SMAD4 PIGB UGT1A7 WFS1 ATF6 USO1 GALK1 MLXIPL LMAN2L ABHD12 ERCC4 CYP17A1 SLC40A1 PGK1 NPY RAP1A SLC10A7 PGAP2 EEF2 TUBB8B PIGQ CDKAL1 LAMP2 POMT1 GPC3 SLC38A9 GOT2 DDOST EEF1A1 PRSS1 SCO1 SARS1 DDX3X SLC38A2 XBP1 ITGAM FMR1 MMACHC APOH NDUFS7 SLC1A5 COPZ1 INVS FGA EDEM2 MT-ATP6 PTGDS SEC16B CTNNB1 FA2H STT3B SEC31A OTC GPT2 CAPZA1 ABCB1 GORASP1 TCN1 TOP3A TMEM258 SLC4A4 BCKDHA SLC7A5 UBE3A PRKAG2 BCKDHB PPT1 SOD2 MT-ND3 CBR1 POFUT1 CFTR KDM1A SCFD1 ST8SIA6 JUN USP9X B4GALT4 ALAS2 SLC2A4 TXNRD2 SLC3A2 PIGA RANBP2 GATA4 ABAT CACNA1H PIK3R2 ADRB2 PRKDC SCNN1G MAPK1 IRS2 PYY CHST14 MAN2B1 VWF PLOD3 FAR1 NEU4 GCG KDELR1 CSNK2A1 IFNG HSD17B4 KCNMA1 NANP RNF5 OSTC AP1S1 GPAA1 VDR RAB7A SEL1L GNMT LMAN2 BET1 ALOX5AP TRIM13 PLG
